Source: Rummagene, which extracts columns of genes from supplementary tables. Genes are given as human symbols even where the study used another organism, and not in the table's order.

Genes (1677): ZNF513, ARHGEF9, RABAC1, TEX261, MTPAP, CD274, HEATR5A, ZNF646, RIPOR1, ZNF649, SUN2, TUBG2, PGAP6, RARA, ZNF57, PMAIP1, METTL26, MXD4, SPSB3, MIS18A, HOMEZ, CCDC138, PLA2G6, NEXN, KCTD6, RAI1, ZDHHC11, CCL28, CACNB1, PITPNM1, WDR18, ZNF280B, SCRN2, GPR19, FCHO2, ZNF443, CAPS, MRPL28, CCL4, SNX24, MICAL2, IFIT2, INSYN2B, LRRC63, DUS2, ARHGEF1, PRADC1, ARMC7, ZNF625, ZNF16, PEX12, SNN, MAF1, NFKBIE, RTP4, EML3, EHD3, NCALD, SV2A, TNFSF14, DDX51, DMTN, EVA1A, PPFIBP2, MSC, TM7SF2, MED16, PSD3, RBM4B, RNASEK, MCAT, SLX4, LRWD1, TAS2R14, PRC1, TMEM94, RNF43, LRGUK, DUSP10, PAQR8, COQ8B, SHC3, TMEM250, CRTC2, FAM24B, ZNF710, DMAP1, PRDM11, CRYGS, PPM1N, ZNF222, STXBP1, CALCOCO1, EFNA4, CLIC3, WWC2, MRPL23, PPP4R4, FGFBP2, MAP2K1, STK36, TYMP, ZNF425, TFAP4, NBPF26, HBB, CCNA2, LRRC14, BEND5, PUSL1, PRUNE1, OGFOD2, EPGN, UCK2, GDF11, CARD6, CCDC152, OSBPL1A, TNNC2, REXO1, SCRIB, TPRG1, IFT46, ZNF420, IL13, DNAJC4, ALYREF, BFSP1, BNIP1, ZBTB16, GTSF1, SPATA20, IL32, DDX56, MRM3, HSDL2, FCHSD1, ZNF691, TRAF7, ZNRF3, FANCB, JRK, HSPA1L, HLA-DRB1, MATK, ZNF595, SIVA1, PPM1L, CENPW, CAMTA2, EEF1AKMT3, SLC31A1, DPP7, PDZD2, ZNF550, IER5L, KLHL11, MS4A6A, TNFSF13, RPH3AL, UNC45B, H2BC17, GPR135, NIBAN3, CRYBG1, CHLSN, ANKRD54, TP53I13, DSC1, MAP3K11, POMC, EGFL8, LIPC, SLC38A7, HSD17B14, ARRDC5, GORASP1, FBXL13, HMGN5, MYB, RNF187, SEC24D, KCTD12, POLE, TPM2, TRIB3, IKBKG, DDX20, CEP72, CHAF1B, CUL9, FAXDC2, NOMO3, GNG4, RPL18, HDGFL2, CTRL, ANO5, MFAP3, ACVR1B, CLVS1, COPRS, TOR1B, AP5B1, ZNF174, YPEL1, CACNB2, ZFPM1, CD83, IMPDH1, COASY, ZNF699, ARHGDIA, VPS51, SPACA9, ZBTB48, CCDC126, ACER2, WDR49, FOXO4, FITM2, KIFC2, NDUFA13, RAB43, FBXO45, NT5C3B, H1-4, PEMT, CSNK1G2, B3GAT2, ABHD11, MTMR7, TMEM184B, ZNF563, SMYD5, PIEZO1, MYH11, DGKZ, ZNF524, COQ2, LRRIQ3, ARHGEF40, FAM184A, CRPPA, KCNJ14, PCYOX1L, ZNF641, SLC10A1, FUCA1, SZT2, TEKT4, ZNF554, SERPINA1, RNF215, RGS12, S100A9, C2orf68, PRR5, PZP, ZNF169, RNF126, RPS6KB2, BANK1, SLC4A2, CABLES2, BTBD8, FBXO5, LAT2, FNTB, RAB34, CLECL1, SOCS7, ZNF544, KCTD7, A1BG, ATF3, ENO3, GPA33, BBOF1, AGBL5, EPS8, KIF13A, SLC4A8, RELL2, ZNF549, COX18, CCDC9, SPON1, NUP43, BRI3BP, GJB7, CERS3, NKX3-1, ZFYVE19, HS6ST1, INO80E, SGK1, SH3TC1, PARP3, CEP85, MTHFD1L, ARID3B, MAP9, ZNF653, RGS18, GNG10, CEP57L1, WIPI1, ZBTB5, TMEM102, TFPT, HSD11B1L, FXYD1, HECTD3, FAM241B, ACSF2, APOBEC3F, CCDC57, TLR6, RCBTB1, LPCAT4, TNF, ZAP70, GZMH, DEPDC4, ZNF440, HSPB1, MSTO1, INTS1, EIF2S3B, CSRNP1, TEX14, GSN, NT5DC3, CLCN7, EXOC7, SS18, PCSK1N, CTNNAL1, BAD, CNN3, NOG, PIWIL4, BPHL, LTB4R2, VSIG10, GVQW3, PDXK, POMK, MMRN1, RAB2B, PROCA1, DCLRE1A, NAPRT, YIPF2, ZNF30, EXOSC4, ZBED3, TM9SF1, DUSP19, MEMO1, ADGRV1, MAP10, PCGF3, L3MBTL1, DNMBP, ZNF404, ABCG1, ZNF526, ACP5, THBS4, H2BC18, SARDH, GBA2, LPAR3, BBLN, ARL2, NBPF20, PANX1, YJU2B, PKD1, NME3, TOMM40L, AGTRAP, SLAMF7, H1-10, ZNF470, KANSL3, RPP38, CACTIN, SRGAP3, ARRDC4, DNASE2, RBM43, DYNC2LI1, ICOS, PLD2, MARCHF3, ALG12, C13orf46, ZNF382, SLC52A2, SPACA6, ATP13A1, ZGPAT, HLA-DQA1, MCF2, PPP6R2, TFR2, F12, AMOT, SH3GL1, SPESP1, CTBP1, NFS1, FAM193B, PLGLB2, RNASE6, HYAL2, GID4, STYXL1, PRUNE2, APLF, NAMPT, LTC4S, PIGW, C1orf54, PTRH1, BRD3, SLC3A1, NUF2, H1-1, MICALL1, MYBBP1A, CKAP4, P2RY11, AREG, MOCS3, COA7, CENPU, HDAC10, TMUB1, CAMKK1, HERC5, SEMA4B, ITIH4, YBEY, NELFCD, ZCCHC14, C1orf21, PHKB, TAF1A, DBP, OGG1, PALM2AKAP2, KIF18A, SULT2B1, NEFL, SLC25A13, FAM174B, VAV3, GCNT2, NANP, CTH, GCDH, FAM234B, SETD9, PLCXD1, NICOL1, C3AR1, SLX9, TMEM115, BAK1, MBOAT7, LONRF3, LIN9, GSPT2, LTB4R, CLCF1, SLC25A53, NAIF1, TMEM177, POF1B, ALDH5A1, ITGA2, ZDBF2, SPRYD3, FKBP8, ZNF17, SPPL2B, IFI27L1, PHB1, MCRIP2, INAFM1, SYVN1, OTUD7B, CASS4, KNL1, ZNG1B, NACC2, ZNF100, TIGD2, ACAP3, PTGES2, HLA-DRA, DUS3L, RWDD2B, SEC31B, DTNBP1, CMTR1, ZNF436, USP31, NFIL3, OSBP2, H2BC12, CDKN1C, RBMS2, SLC38A5, LRRC27, SLC25A42, XPNPEP1, BCOR, ZNF616, DOLK, IDH1, PARP6, ZNF415, ZNF749, SLA2, NAF1, CXorf58, ENDOV, QPCTL, FKBP7, DNAAF9, CORO1B, NCEH1, NUDT18, ZNF672, CES2, LYG1, ASPM, PDXP, STARD4, KRT18, PLEKHG2, TPD52L2, RNF121, ZNF184, RHOC, LY86, ZNF610, CFAP299, MEGF6, NME4, ELAC1, DNAAF11, ZNF491, EFCAB10, ZNF395, MZT2A, CHEK2, TMEM143, H2AC21, LSM11, MAGIX, MYOM2, BSG, C3orf52, AZIN2, PPP2CB, SERPINB8, TMEM25, CILK1, LENG1, BPNT1, DHX35, VWDE, PERP, NBPF3, ZFP64, SWSAP1, TMT1A, NRROS, KCTD5, S100A5, GAB3, SUV39H2, MICOS13, RDH5, FGL2, GSTM2, SNAPC4, CFAP20DC, IFI30, PPP1R3D, DFFA, SPDYE5, EIF3G, CYREN, ADCY9, NFKBID, NDUFB7, SLC36A1, PCOLCE, HDHD3, TUT1, LY6G5B, ATG9B, CTSH, KLF13, C2CD4D, TNIP3, ANGEL1, TARS2, MAMDC2, SLC16A4, UGDH, KLRB1, EXD3, NAXE, CD7, RP2, ZNF862, TRMT44, ALKBH6, TSSC4, EMSY, CHAC2, ADAM15, RNF144B, CFP, EVI5L, TXNRD2, FUOM, NEB, DPAGT1, TRAF4, CENPB, CCL5, ARSA, POLR2J, NIBAN2, LYZ, CDH26, GEMIN4, TLCD2, CTNS, PTPDC1, C19orf73, LSM7, PHPT1, ELK1, QTGAL, KDM8, ZNF225, TMEM265, FABP5, ARHGEF10, RASSF2, ATP5F1D, SMAD1, MLANA, GLIPR1L2, MINPP1, FAM110A, RNF31, CIB2, CDKN2B, SKI, SNX11, CCDC136, CD72, SCART1, FKRP, PGAP1, PLD1, SLC38A10, CCDC50, CFAP410, DMWD, MCF2L2, WDR46, ENTPD1, FBRSL1, LRCH4, JMJD4, STPG4, CELSR1, PICK1, MPG, UBXN6, KBTBD3, PPAN, ANKRD52, MON1B, LFNG, LXN, ZNF765, ZNF461, MRPL12, ARSG, OSCAR, CCDC121, PIAS4, GPR160, XCL2, GCSAM, TMEM106A, HK3, PDGFB, GPR55, CATSPER2, FAAP100, DPCD, AGBL2, ZBTB49, RETSAT, IFITM1, CD244, KLHL32, RBM44, RGPD2, PIK3AP1, GPR82, USP30, SELP, H2BC21, ALPK3, CENPE, RMDN2, CIB1, ENPP2, ETFBKMT, FBH1, MIF, SMPD1, SUV39H1, PYROXD2, H2AC20, BIRC2, ACTMAP, BIN1, FBXO10, SLC38A9, TBC1D8B, CIPC, TK1, BCKDHA, ERLIN1, PROCR, TMEM200A, LRATD2, ZNF414, SAXO1, APBB1, UBASH3B, RASGRP3, MAN2A2, PYGM, ARHGAP11B, SLC39A7, HINFP, H2BC26, SAP25, MAPKBP1, SPIRE1, SLC25A1, LYPD3, JAKMIP3, RYBP, FEZ1, NDUFA11, RNF103, JMJD8, RPUSD2, CYB5R5, ZNF771, ZNF79, E4F1, SGTA, DDRGK1, NEURL4, SYCE1L, CIAO3, DAPK3, ZNF763, GIPC2, GPRIN3, C10orf143, RTL10, SRM, PRR7, BCL7A, MDP1, HIKESHI, CSF1, CD101, GDPGP1, SLC35F1, NLRX1, CCDC124, SEPTIN10, CAPN15, TICAM2, NFXL1, SLC39A1, ZBTB22, CDC34, PRAM1, ADAM9, MCM7, LTBP4, NSUN7, AK1, GCHFR, MZT2B, TKFC, RSPH3, H2AC15, ULK2, PLD3, ARHGAP4, FBXO31, PHKG1, NUDT8, NPRL3, TTLL4, ZNF347, ACOT4, FHOD1, PDHX, CFD, ABHD4, TINCR, ACY1, MYG1, ABHD17A, TXLNB, KCNMB4, BRCA2, RABEP2, PINK1, NLRP2, TNFSF9, WDR25, ARL6, BRAT1, RSBN1L, CST3, HAUS5, MAGEE1, HIP1, MBD6, GATD1, ATL1, MARS2, VNN2, PKN1, CCDC184, SLC25A44, FSCN1, FAM241A, ZNF787, STS, NCKAP5L, NAGLU, PPIL6, TBL3, PRR14, LTBP3, SERPINI1, RAB30, CLDN7, ZC3H3, WDFY2, DAG1, RHEBL1, C17orf67, GRIK1, POLRMT, DPP3, SLC35C1, H2AC4, IFNL1, THRA, NT5E, SRD5A1, CFAP54, IGSF9B, PEX16, CRAT, MVB12A, ZNF599, CENPF, EPN1, SLC67A1, ZNF227, C2CD2L, ELL2, CBX4, AMPD3, DRC3, MEAK7, MAFF, TESC, LIMK1, TMTC4, MRPS34, PARP10, PEX11G, DPM2, NFKBIL1, C12orf57, PDP1, RHBDF2, TESK1, PDPR, GNG7, MTG2, EVA1B, C3orf18, ATP6V1G2, PTCD1, CCZ1B, ERAP2, SESN2, PANK1, ZFYVE1, FCN1, SGO2, SYTL1, MATCAP1, MEOX1, HBEGF, CARM1, AGAP5, PPDPF, SLC43A1, NLK, PTPRN2, TMEM39B, S100A8, GPATCH3, ADGRE3, HSD17B8, REX1BD, NUDT16L1, UNC119B, LOC102724594, AARS2, DDX43, SWT1, H4C4, ZNF583, ZDHHC14, JUNB, TP53RK, MBD3, AURKA, CPT2, VAMP1, KLHL15, CDK10, EDARADD, CYB5D2, MCM5, CD151, GFI1, ZDHHC23, FBXO36, TMEM45B, ZNF597, ZWILCH, NUFIP1, ARL4D, ZSCAN21, ELL, MCM4, ZNF778, ZNF449, SOCS3, VARS2, ATP6V0A4, EIF4EBP1, KLHL18, MAP4K1, CEBPD, PATZ1, TIMD4, TCEANC, AEN, RNF157, MAGI2, NAPB, TNFRSF10B, ABHD15, SLC35B2, TMEM160, FCER1G, F8A1, UBE2T, CLUH, CPSF2, GATD3, PSD, ACAD9, HOMER2, STK33, MORN2, CLU, MGST2, PAK3, BCL6, ZNF777, ESS2, SPATA1, BTN2A2, ZNF559, ABTB2, ZDHHC15, TMEM272, ARRDC1, CCDC200, RUNDC1, LONRF1, IL34, FCGR2B, CLCN6, RAVER2, THAP8, POLD2, NLRP3, ZNF853, ZFP36, PIP5KL1, SRGAP2B, SFXN5, IRF2BP1, NTHL1, ACOX1, ZNF598, ENKD1, POMZP3, SLC26A3, AKAP3, FAHD2B, GPR146, IL9R, NAXD, AKIP1, GZMK, FLYWCH1, IL1B, WDR4, SH3GLB2, UQCC3, SARM1, CAPN10, ZNF528, ALG14, STK11IP, PSAT1, COLGALT1, NUDT13, RTL8C, BCAS1, TMEM9, PFN2, KBTBD7, MLF1, FAM221A, ENTR1, CASP10, IMPG2, NUSAP1, SLC22A15, ARHGAP45, CNNM2, CHRM5, ZNF473, ZBTB45, CD9, GPX4, ACCS, ETV2, ACOT2, CACNA2D4, WDR19, KLKB1, NPHP1, DNAH1, TET1, PLEKHF1, MAFK, HMGXB3, HOXB2, IL4R, FLACC1, LPAR5, FAAP20, TOR4A, GTPBP6, DCLRE1B, ANKDD1A, VPS9D1, CAMKK2, PURB, TTC7A, ZNF555, EEF2KMT, TMEM64, MTMR2, OLFM2, PEX13, NMB, GPAT2, NOD2, MT1F, AP4S1, BHLHE40, POMGNT1, TGFB1, CREB5, AFMID, GPR137, PPP1CA, H6PD, GSTA4, KLC4, ATP2A2, TPCN2, METTL22, POLR2I, KLRC3, ARFRP1, PLAAT3, CNEP1R1, SCN8A, PRKX, FANCD2, NAIP, DHX34, PHGDH, ARMC9, SERTAD3, NDUFS7, CIMAP1B, NUP155, MGLL, PLS1, RGS14, P3H4, SLC25A23, PI4K2A, MPST, PARVB, GPAT3, DOHH, ZBTB10, F8, ZNF558, ZFTRAF1, FBXL12, RCE1, TMEM79, PES1, USP27X, AP4E1, NAGA, EXO5, TEX22, ZNF391, CHTF18, RASSF7, SPATA7, TTC38, ZNF208, SLC26A11, PPP1R3B, TRIO, KLF8, HGS, PLGLB1, GZF1, PPP1R12B, SEPTIN8, PGLS, MYL5, SH2D4A, MPND, BCR, ZNF396, GALK1, BCL3, DLG3, TCP11L1, ZNF512B, TRAF3IP2, DNAH7, GCA, HDGFL3, GREM2, URB1, PMFBP1, LDLR, ZFP3, PLEC, METRN, SGSH, P4HTM, NEXMIF, CDC23, CCNE1, JAKMIP1, EMP1, IL15, CNOT6, CFAP92, TMOD1, CD300A, ATP6V1E2, C2CD2, SEMA4F, LMF2, TIRAP, ZGRF1, SAXO2, WARS1, ZNF70, LIMD2, TYROBP, MIEF1, CATSPERE, TMIE, AOPEP, FPGS, CPTP, GNLY, GALNS, CLIC4, CDHR2, PDE1B, TMEM63B, RPL28, ANKRD16, STX11, PACS2, NKD1, EFHC1, SLC45A1, HSPA2, TBC1D16, POLR2E, CSRNP2, KCNJ13, LONP1, GSE1, ICA1L, ISG15, PRPF40B, TNFRSF18, SPIN3, EXT2, CMTR2, CDO1, KIAA2013, DDA1, FAM151B, FBXL16, DDAH2, KRTAP5-2, CEP15, CASTOR1, F2RL1, TMEM238, HSPA1B, H2BC3, KATNB1, AIM2, SLC1A5, DGKQ, FBXL8, SLC68A1, L2HGDH, IQCK, GPR15, RCC1L, PPP2R5D, DIABLO, ZNF627, SCAND1, CNP, GEMIN5, MTSS2, ZC4H2, PDP2, RNF166, LMLN, MTX1, SH2B1, C14orf93, RBBP8, PLCB2, PRTFDC1, BTBD2, MED20, ALPK2, ZNF485, MPV17L2, IFI27, PLXNA4, DOCK3, PIM3, ABCA7, TPGS1, H2BC5, PWWP3A, ZNF219, SLC39A3, UBL4A, ANK1, ARGLU1, DUSP3, ACOX3, CCDC85B, EXOC8, MAD1L1, MCF2L, PDE7B, SHPK, ZNF527, ZKSCAN2, NEFM, GPS1, NME1, CC2D1A, GZMB, CDKL5, ZNF883, IGFLR1, GFUS, PMPCA, CTIF, WRAP53, LIME1, SMARCA4, WDR35, TEPSIN, TBC1D10B, RHCE, DTX3, NPIPB13, NCF2, YTHDF1, CYB561A3, TNFRSF4, XYLT2, FBXL6, JAKMIP2, TMEM191B, ASNSD1, TRAPPC5, HVCN1, SHMT1, C1QTNF6, GAA, ATP23, ATXN7L2, NUMBL, BCAT1, EHBP1L1, KLF16, NCF1, NT5C, PPP5C, ADORA2A, COPE, GSS, RHOBTB2, EDN3, GNAI1, MAPK7, FAM43A, LRP8, SIGIRR, APOBR, POLR3G, SLC38A12, SEMA4C, ZBP1, DPF2, SFT2D1, SETD1A, LETM1, ATAD3B, FAM227A, CPSF1, NME9, ANKRD46, HOXC4, DOK6, PTPMT1, ZNF276, PDGFD, NRIP3, FKBPL, INO80B, TMEM218, PALB2, KRT73, PMM1, ZFYVE9, EBF1, C8orf33, EFHD2, RFC5, PFKFB2, YARS1, KATNAL2, IBA57, CD70, AIP, WWTR1, SIPA1, HFE, IQCH, SKP2, ENGASE, CMPK2, KCTD15, CBX8, AMDHD1, SLC25A17, NETO2, FCSK, SLC35G1, DHFR2, SPNS3, FBXW5, CLCN5, IL3RA, EGLN1, RIPK3, ZNF793, ACMSD, TTLL1, ZC3HC1, IRF4, SEPTIN1, ZBTB7A, UBQLN4, CC2D1B, SDCBP2, MAP3K20, TNFRSF25, TRAF2, STPG1, GEN1, NCR3, UBXN11, KIF1C, IFNG, PGRMC1, LENG9, SH2D3C, UTS2, ZNF283, RGS9, CALCB, PEDS1, PROSER3, CEP126, SLC25A29, EMP3, IRF5, RAD51D, ZSCAN2, GOLGA8N, H2AC16, ICAM1, THAP7, ZNF764, MIB2, C4orf36, ADAM22, SPDYE2, UVSSA, ZNF121, PODXL2, MRPS17, CCR10, CASTOR2, APOBEC3A, TELO2, BRF2, RGL2, CKS1B, VIPR1, TYW1B, SLC35A2, AKT2, NEURL2, TRIP6, BATF3, PARD3B, PPCDC, TP53BP2, WDR64, B9D2, DHX58, NELFB, MYOM1, TAF4B, CDC50B, PPAT, CIC, FHIP1B, MBOAT2, ADTRP, ITGA3, GRAMD1B, CYSLTR1, TRIM27, JHY, NBPF19, SORD, ZNF532, FAM13A, SNTA1, ARL6IP4, RAP2B, ABCB8, RBAK, YIF1B, PET117, ATP10D, H3C12, FAM234A, RITA1, PTPRM, A2M, FGFRL1, DONSON, PTPRO, TTC24, C1orf35, ZNF25, MTURN, GZMA, ARSK, ZNF552, EIF3C, HCST, H3C11, SMARCD1, CSTF2, WDR83, AMIGO2, AMDHD2, TMEM129, TRAPPC2L, CYBA, CA13, RAD1, HAUS4, MAP3K10, ZNF607, STYK1, PTPN9, CTNNBIP1, RPL18A, ABLIM2, TBC1D31, SLAIN2, RDH13, COLQ, GTF2H4, NAT14, DOK1, NFKBIA, C1orf216, ZBTB17, METRNL, CHGB, C18orf54, ZNF674, JOSD2, RUSC1, SRPRB, SPOPL, WDHD1, MCTP1, TPST1, MAPDA, SPATC1L, CEP70, LYSMD4, TMEM244, TMPO, CDV3, MAFG, KIAA1958, PHLPP2, PRELID2, THEMIS2, AXIN1, GATC, MIGA2, NICN1, MLYCD, MAN2B2, H2BC11, SPNS1, CYRIA, ZNF333, C14orf132, MYO1G, CTU2, PLB1, ARHGAP31, DST, CDCA4, CD14, SIRAL2, MTLN, PIP5K1C, DDX47, ZNF587B, ERF, FBXO15, CDK5, MAP3K21, CCDC159, UBALD1, TAF6L, SULT1B1, RMND1, NAV1, GADD45G, PGM1, KCNQ5, CCDC38, PSPH, BOLL, C15orf61, PTMS, CTU1, ZNF444, CHN2, PNPLA2, RGMB, DUSP8, ALKBH7, ZNF704, PRKACA, ABCD4, QRICH1, LRRN1, KCTD3, PFN4, AGPAT2, MAP2K2, BRF1, H1-5, CRIP2, AKR1E2, B3GALT6, TCFL5, BRD3OS, NSMF, ANKRD13D, ZNF841, DGAT1, MYO1B, ORC6, GZMM
Column: trd-2026-0085-Supplementary-Table-S1.xlsx-Tcm-Naive_CD8_T_cells-gene

Genes (737): PEMT, CLIC3, MARCHF3, GTF2H4, SLC4A4, E2F2, GZMK, CD101, PROK2, METRN, ROR2, CYBA, PRR7, MYPOP, ARHGAP32, SCO2, BTBD2, APBA3, TNFSF9, SPATC1L, MS4A1, PTMS, GAA, ARSA, STARD10, NME9, FBXW5, DHRS11, ARL6IP4, CTLA4, MTLN, GATD3, CCSER1, GSDMD, CORO1B, HCST, LTC4S, H1-10, PXDNL, ETV2, CD14, PGLS, ZNHIT2, ZNF30, TBX21, TRIM16, SPSB1, GARNL3, ENGASE, SLC26A3, NT5C, SGSH, ALPK2, LTA, SPSB3, ABO, CDK5, SMAD1, MZT2A, ULK1, FRAT1, GBP1, PLA2G4B, TGFB1, BCL2L14, TPO, RABAC1, ATG2A, PKN1, PDCD1LG2, IFIT1, AKT1, ABCA2, NOC4L, GPS1, PCSK1N, GORASP1, HSPA2, FAM50B, PKD1, MRPL12, ZNF462, SETBP1, INTS1, CISH, PPDPF, TNFRSF4, EIF1AY, AMDHD2, RALGPS2, MIB2, KLRK1, UBAP1L, EVI5L, LRRN3, TSSC4, AIP, MRPL23, SCD5, BTLA, YBEY, S100A12, CEBPD, PPRC1, FBXL18, ZNF222, IFI27, SYCE1L, ABTB2, ARMH2, SLC35A2, CCDC200, FEN1, GCSAM, JSRP1, FXYD7, MAF1, OSBPL7, ZNF17, NDUFS7, WWC2, TMEM238, SMPD2, SLC25A19, SIAE, ARFRP1, REX1BD, MCRIP1, HAVCR2, TRMT5, SLC35G1, DLG5, ARHGEF5, TMEM216, SLC40A1, CEP112, IGFLR1, GPX4, BSG, EMP1, SLC27A4, RLN2, ABHD17A, EOMES, CIITA, RPS4Y1, RIMS2, FEZ1, TMEM191C, ADCK2, FCN1, SFXN2, S100A8, SGCE, DVL3, XYLB, ST6GALNAC6, FUCA1, SESN2, BCL7C, S1PR5, HBEGF, PHB1, BBLN, THRA, DHX37, AKR1C3, CFAP70, RNF207, KCNC4, CLMB, MCC, RNF126, FAM174C, HGH1, CD81, CLMP, MCAT, MOCS3, P2RY11, CCR8, NT5C3B, FCER1G, ARHGAP8, MACROD1, GUK1, TSPAN33, GNLY, MAP2K7, TMEM191B, GCHFR, ZNF225, VWDE, SLC39A14, STXBP1, PDE9A, TRMT61A, HAGHL, YES1, ZNF415, ALPK1, WDCP, SLC22A23, KLRB1, ITPRIPL1, GLI4, DNM3, METTL24, GRAP, PDCD2L, DYRK3, XCL2, CPTP, PTPN13, SMCO4, ARHGAP26, FZR1, LPAR6, MTUS1, CIMAP1B, CR1, PCBP3, FHIT, DOLPP1, PIGS, HLA-DRB1, FILIP1L, COL24A1, ATP1B1, ADGRG1, FGFBP2, ABCA1, F2R, GSTM4, GPR137, HSPA1B, NDUFB7, C8orf33, ZFPM1, NPDC1, ENC1, NICOL1, ZEB2, TGFBR3, PLXND1, ISG15, FBXO2, CD8B, YBX3, P2RY14, OGFOD3, ID3, COPE, DNAI7, ALKBH7, NTHL1, MYG1, PLAAT3, ATL1, MRC2, GNGT2, RPS6KB2, TIPE2, THAP7, KLC4, LSM7, ST6GALNAC3, RASGRP3, PDGFB, PLAG1, ZNF436, CCL4, ZNF512B, HLA-DMA, GSN, LYN, TWNK, RBM38, CLCN7, GCA, MECOM, TTC7A, KDM4B, POLR2E, IFT81, SLC35F1, METRNL, EVC2, SACK1D, ZNF516, CCDC85B, SORBS3, MPG, NDUFA11, CCL20, EPHX4, TPRG1, KLF3, MTUS2, CBX4, CENPU, GADD45G, PRSS23, VPS51, PGM2L1, HACD1, IFI30, UTY, SH3GLB2, GTPBP6, MICOS13, MAD1L1, CD7, IKZF4, NCF1, CCL3, BCL2L15, LGALS3BP, TMEM60, IKZF2, NPM2, TAF6L, NEIL1, SPNS3, PDZD4, TIMELESS, MVB12A, LRRC63, AARS2, PCSK5, RASSF6, SNN, PARVB, SLC41A2, MCRIP2, C4orf46, SMARCD3, FANK1, DET1, USP44, OSBPL1A, HRH2, CDC42BPA, IL1R1, SLC25A1, TPPP, FAM169A, SETD9, GAS7, BHLHE40, ARHGEF1, TMEM178B, S100A9, MGLL, CSNK1G2, FAAP20, MATK, UBXN11, NKG7, CALHM6, FSD1L, NAV1, FAM13A, IFNGR2, DUSP8, ZNF2, H2AC21, TMUB1, NACC2, MC1R, MICU3, WDR18, IER5L, HOMEZ, PIAS4, PBLD, RGS18, GZMH, VAMP1, PIK3R6, ENG, TLE1, SBF1, RGL2, FXYD1, MLST8, MED16, GFUS, ANKRD55, ARGLU1, H2BC18, SEMA4B, CCDC57, HPGD, ACCS, NSDHL, RHOB, FKBP8, IL12RB2, MPST, DDX3Y, DUSP2, PHPT1, PLXNA4, DPP7, ARF5, IL7, EIF3G, POMC, GZMA, ZBTB34, UBE2E2, RSAD2, PNRC1, NOMO3, WHRN, DCLRE1A, BAD, RTKN2, TRIM47, CXCR6, NOMO2, ZNF582, CTNS, OAS1, SMKR1, METTL26, BCL2L11, CST7, TMEM170B, NEXN, CD80, FZD6, IER3, ANTKMT, NCDN, SOCS3, SIVA1, NUDT14, ATP13A1, OXSM, EXTL2, PACRG, CAMTA2, ATAD3B, GON7, HLA-DQA1, SLAMF7, SPSB2, PI16, MBD3, ADRB2, NAIF1, EFNA4, ACTN1, SLC48A1, PIP5KL1, CTSW, ZNF777, LAIR2, UNC93B1, ZGPAT, SCRN2, EVA1B, DNA2, TMEM121, SLC35D4, DYNLL1, TEPSIN, ZNF502, SNTG2, RPL18, CYRIA, EML3, AGPAT2, TRAPPC5, NAPRT, TEDC1, HDAC10, HECW2, CDV3, BTG2, TP53INP2, H1-4, C21orf58, QNG1, BUB1, CBR3, CCL4L2, NME3, LAG3, MDGA1, RPUSD1, TLR6, TRABD, LMLN, PARP10, ZFY, ITGAM, EPSTI1, LRRIQ3, CALCB, IPPK, DPM2, POLD1, TFEB, RLN1, TNFRSF18, PDLIM7, CCL5, CH25H, CHAC2, MB21D2, TMEM244, TPGS1, ERAP2, LEKR1, C1orf21, NLGN4Y, SUMO4, CIB1, LRFN3, DEMA1, NRIP3, LIME1, SYNM, IGSF22, KLF13, ERMN, ATP5F1D, TOMM40, TRIM69, EGLN2, PLPP3, TXK, AMDHD1, PIP5K1C, CCDC71, PNPLA6, SIGIRR, LTBP4, POLR2J, GPR15, SLC25A20, KCNK12, TESC, DTX2, H2AC20, CCDC61, TMEM259, MAP2K2, CENPB, LRCH4, CPNE7, LRWD1, MCTP1, IFIT3, CST3, NEDD4L, C12orf57, FBXL13, ARHGAP11A, RPL28, SLX9, TMEM160, LTBP3, GPR171, FRY, INCENP, HDGFL2, KCTD17, KCNA2, RPL18A, GBP7, RNF166, CCDC157, ALOX5, GREM2, GZMM, JAKMIP1, ALKBH6, MAD2L2, UBQLN4, CRIP2, TMEM53, IL32, USP9Y, CLCN5, NUDT8, LONP1, PET117, SESTD1, NUF2, RHEBL1, CTBP1, MAP3K8, RGS5, ZNF57, ZNF446, CRIM1, MAPRE3, YIF1B, ADGRF3, C1orf35, MAST4, POLR2I, SLCO4C1, LY96, GALK1, CHN2, AMACR, TBC1D2, CYSLTR2, ARRDC1, RARG, LENG1, RNF144B, SLC1A2, GFOD2, JUNB, CCDC152, PRF1, HBA2, ACOT2, ZNF513, PLD1, CHMP6, RGPD2, IFITM1, EXOSC4, R3HCC1, DENND2C, CD244, KBTBD7, FASN, PIEZO1, PGAP1, PHRF1, H2BC5, TLNRD1, SUSD4, HLA-DQA2, MCOLN3, SEPTIN1, KDM5D, EPB41L4A, MIF, TMEM102, REXO1, CEP15, SCAND1, AK5, ZBTB7A, LRP6, IRF4, TIAM1, DNAJC4, LPCAT1, HIP1R, HSD11B1, SLC30A4, TXLNB, LYZ, FERMT3, CCDC124, TP53I13, MCOLN1, PDGFD, C19orf47, CEACAM1, GXYLT2, SIPA1, KANK1, KIF23, PSD3, PARD3B, RBBP9, LRP12, MAP1A, H4C4, ASTL, DDA1, DTHD1, DNAAF11, MSC, DDX43, SLC38A12, HMGXB3, ABCG1, KLHL11, FBXO48, EMP3, IL18RAP, TMEM169, TYMP, FGF14, KATNB1, EFHD2, CTU1, EGFL6, DGKZ, MRPL28, DNAH6, RBM11, NOTCH1, PPP1CA, PPP1R2C, DGAT1, UPP2, GFI1, GPR146, MXD4, FBLN5, SLC39A3, HBB, FAAP24, SQSTM1, DST, CLP1, TMIGD2, TMCC3, LIMD2, ZC3H10, FUOM, JOSD2, ARHGEF10, TYROBP, NCF2, SAMD10, PPP1R9B, CCR10, MZT2B, PLEKHH2, DPM3, ARG2, KLF8, POLD2
Column: trd-2026-0085-Supplementary-Table-S1.xlsx-Tem-Effector_helper_T_cells-gene

Genes (430): KIF19, ZC3H12B, PLAAT2, EDDM13, TRIO, LRCH4, KLRC1, TOMM40, UBALD1, SLC26A3, DUSP8, PADI6, SLC47A1, SLC1A4, CD14, ADCK5, RELT, POMC, NDUFS7, PARP10, SMAD1, IER5L, EXD2, PKD1, DNAJC6, HLA-DQA2, NAPRT, CERCAM, RNF126, CARMIL2, MCRIP2, ACBD4, HBA2, PCSK1N, IFIT1, HBB, MAD2L2, MPG, GSTM2, FADS1, SPPL2B, P2RY11, MYG1, RGS17, NUAK1, TRMT61A, KIR3DL1, MAP2K2, MYOM2, ARRDC1, YIPF2, DAB2, EXOSC4, RARG, CCL4L2, SYNM, ARHGEF10, MICOS13, AIP, ATP8B4, REXO1, PLEC, ZNF415, A1BG, ARL6IP4, SIGIRR, ATP13A1, RPL18A, HMGXB3, DPM3, CNKSR2, THRA, RPUSD1, CTBP1, PEX11A, PMEPA1, MSC, H2BC5, SIPA1L2, NME3, CCDC61, SESN3, KLRC3, NTHL1, CORO1B, H2AC11, UBE2T, CASP10, USP9Y, RABAC1, KIR2DL3, PRRG2, MRPL28, CST3, AJM1, SLX9, TMEM259, ANTKMT, IGFLR1, EVA1B, CITED4, MPST, PPDPF, YBEY, PKN1, HAGHL, ARSA, RNF166, C21orf58, HSPA2, DDRGK1, DPM2, HCST, DSEL, RPS6KB2, GATD3, CCDC57, ALPK2, FBXW5, YIF1B, DTX2, LTBP3, LENG1, GALK1, NRROS, ZGPAT, METRN, SCAND1, ADAP1, SLC25A1, ZNF414, AKT1S1, DNAJC4, MATK, ATXN7L2, CCDC124, NT5C, KLF13, NME4, LST1, GZMM, RUNDC3B, JOSD2, NDUFA11, ZNF532, EEF1AKMT4, CRIP2, GADD45G, IL32, FLCN, ZBTB45, SLC16A11, CBX4, CDK5, LGALS3, MAP1LC3A, DGKZ, NMNAT1, TMEM191B, FASN, DDX3Y, MZT2A, TMUB1, TBC1D17, PNPLA6, POLR2E, CSGALNACT1, TMEM160, PFKL, IFITM1, MEIKIN, RPS4Y1, MFSD12, ABCG1, H1-4, BPGM, H1-10, PIEZO1, RBM38, ENTPD1, CCDC85B, ATAD3B, GTSF1, PPP1R14C, POLR2J, FBXL15, MAP2K7, TYMP, NAP1L3, CIB1, BIN1, GPX4, ZNF563, FAAP20, ZDHHC8, DENND2B, RAB34, VCAM1, AKR1C3, CLIC3, CLCN7, COL6A2, LTBP4, ASL, CAPS, LIMD2, FCER1G, METTL26, TMSB15B, CIMAP1B, KYNU, H2AC20, MAP3K9, ALKBH6, S100B, RORB, MED16, ZNF574, SIVA1, H2AC21, SYT5, TBC1D16, DPP7, MRPL23, CHMP6, FBXL8, TESC, ZFPM1, PRR7, HPGD, NICOL1, NUDT8, FAM222A, CDC34, S100A12, STK33, C16orf95, DDA1, ZNRF1, PPP1R14B, TNFRSF25, CYBA, ACCS, ERF, LYZ, TPGS1, PEMT, CD101, MLST8, OGFOD3, PPP1R9B, RAMP1, CLUH, MTSS1, KDM4B, NLRP2, CES1, TMEM238, CD82, IFT81, ENDOG, MMP23B, CCDC9, COPE, EVC2, SLC22A1, GFUS, FCGBP, GTF2H4, ISG15, SLC39A3, NDUFB7, EIF1AY, ULK1, FKBP8, FDXR, CAMTA2, INTS1, BSG, SPSB3, DBP, PET117, TEDC1, PRSS57, DOCK7, GPS1, EFHD2, AP2S1, BBLN, ZNF683, RPL28, EIF3G, CENPB, BAD, TSSC4, LANCL3, RAVER2, MID2, CTU1, HAVCR2, CEP15, APP, PRMT1, ZNF677, AGPAT2, LAG3, CLU, FAM174C, TCEAL3, SYCE1L, S100A8, TSPAN33, LAMA2, AMDHD2, HDX, MAF1, CD7, ZNHIT2, WDR18, C1orf35, REX1BD, GNAL, MCRIP1, JUNB, CD38, PPP1CA, ATP5F1D, SELENOM, TRAPPC5, CDKN3, EFNA5, MAD1L1, MVB12A, HHAT, ZNF208, KCTD17, POLR2I, ADAMTS1, LONP1, CTU2, ZFY, UTS2, LIPC, FERMT3, SGTA, MRPS34, MZT2B, IL7, ASPSCR1, THAP7, ARGLU1, GLI4, UBXN11, LSM7, TRABD, EML5, PPFIBP1, FXYD7, NCF1, NTN4, C12orf57, OPRM1, CRYGS, TP53I13, CCR6, EMP3, LIME1, IER3, PPFIBP2, CFAP97D2, FCN1, GTPBP6, PLD6, EML3, CSNK1G2, MACROD1, MTLN, PTMS, UBASH3B, TAF6L, MIF, ZBTB7A, LAIR1, MIB2, SLC33A2, ENGASE, CA11, ABCA7, RPL18, ERRFI1, ZNF844, FCGR3B, H2BC3, SPINDOC, FBXL6, ACTN1, ABHD17A, ACER2, ABCA2, GPR141, ICA1, ACADS, CNTLN, GCHFR, ALKBH7, IFIT2, S100A9, FXYD2, H2BC12, SBF1, SPNS3, SPATC1L, UTY, ITGA1, KDM5D, PGLS, IFIT3, TMEM244, TMEM102, SIPA1, SEPTIN1, DHX37, ETV2, PHPT1, MRPL12, GSDMD, ZNF296, MAFK, FUOM, MAP1S
Column: trd-2026-0085-Supplementary-Table-S1.xlsx-Tem-Trm_CD8_T_cells-gene

Paper: PMC13646834 (part 4 of 4)
